Paper: PMC11151555
Gene lists read by software from the paper's tables and supplementary files (Rummagene). Names were converted to human gene symbols, whatever the organism studied; row order is not kept.

Column: 12885_2024_12449_MOESM2_ESM.xlsx-Sheet1-exposure
Genes (45): ANKRD26, APOM, ARID3B, ATP6V1G2, C4B, CCDC117, CCR1, CEP57, CHEK1, COPA, DCAF8, DISP2, FAM76B, FLOT1, FRS3, GALK2, GBA1, GMFG, HLA-DQB1, HLA-DQB2, HLA-E, IER3, LPAR2, LRRC58, MAP3K20, MPZL2, MPZL3, NAF1, NCSTN, NTN5, PBX3, PEAK3, PSMA4, PSMD5, PTGFR, RAD51C, RAD52, RNASET2, RPS6KA2, SECISBP2L, SUPT4H1, TRIM10, UCKL1, ZKSCAN8, ZNF165
